Source: Rummagene, which extracts columns of genes from supplementary tables. Genes are given as human symbols even where the study used another organism, and not in the table's order.

Genes (8): CXCL8, FLT1, MMP1, MMP3, MMP9, PIGF, VEGFA, VEGFD
Column: fnins-14-00084.nxml--Biomarker
Caption: 0.001, MMP3 (p = 0.005), MMP9 (p < 0.001), and IL8 (p < 0.001) (**Table 3**)  Means ± SEM for clusters 1–4 produced by the Euclidean distance modelFGFFLTPIGFTie-2VEGFVEGFDMMP1MMP3MMP9IL8TNFα

Paper: PMC7016016
